Paper: PMC3058597
Gene lists read by software from the paper's tables and supplementary files (Rummagene). Names were converted to human gene symbols, whatever the organism studied; row order is not kept.

Column: v1.xml-Table_2-CMT_Types
Genes (9): GDAP1 PMP22 EGR2 PRX MPZ JPH1 SH3TC2 FIG4 NEFL
